Source: Rummagene, which extracts columns of genes from supplementary tables. Genes are given as human symbols even where the study used another organism, and not in the table's order.

Genes (43): HLA-DQA1, FAM114A1, HSD17B6, SLC22A5, EEFSEC, GSDMA, SLC9A2, CEP170B, ORMDL3, FADS1, SCRN2, ACO2, POLI, ZNF322, D2HGDH, FCER1G, CLEC16A, IL4R, HLA-DRB1, UNC13D, RNF39, LINGO4, TRIM31, HFE, GSDMB, HLA-DQB2, RERE, KIF3A, LAYN, ADAMTSL3, AAGAB, MED24, RIC1, RAD50, HLA-DQB1, ADAM19, MEI1, PGAP3, TSLP, WDR36, TRIM47, TMEM258, DEF6
Column: Table1.xlsx-Supplementary_Data_1-Supplementary_Data_1_Genes_causally_associated_with_unspecified_asthma_in_the_lung_GRN_identified_using_Mendelian_randomisation_Wald_ratio_method

Paper: PMC11611866
